Paper: PMC10803750
Source: Rummagene, which extracts columns of genes from supplementary tables. Genes are given as human symbols even where the study used another organism, and not in the table's order.

Column: 41467_2024_44861_MOESM4_ESM.xlsx-Figure_5b-Unnamed_1
Genes (6): TAP1, CCL5, CXCL10, PSMB8, PSMB9, B2M

Column: 41467_2024_44861_MOESM4_ESM.xlsx-Figure_5d-Unnamed_0
Genes (6): B2M, PSMB9, TAP1, TAP2, CXCL10, PSMB8
